Paper: PMC5085627
Source: Rummagene, which extracts columns of genes from supplementary tables. Genes are given as human symbols even where the study used another organism, and not in the table's order.

Column: ijms-17-01594.nxml--Gene
Caption: pathogenic based on their frequencies in control groups and conservation of the altered amino-acid (**Table 3**)  Potential pathogenic mtDNA variations identified in protein-coding regionND1ND2COICOIIATP6COIIIND4LND5ND6Cytb
Genes (9): MT-ATP6 MT-CO1 MT-CO2 MT-CO3 MT-ND1 MT-ND2 MT-ND4L MT-ND5 MT-ND6
